Paper: PMC10698274
Gene lists read by software from the paper's tables and supplementary files (Rummagene). Names were converted to human gene symbols, whatever the organism studied; row order is not kept.

Column: mmc2.xlsx-HSV1-Significantly_enriched_functions_in_HSV1_related_to_Figure_4
Caption: them are transcription factors involved in the regulation of metabolic processes and protein degradation (**Table S4**)  Table S4. Protein symbols and approved names corresponding to the significantly enriched functions shown in Figure 4, for each virus
Genes (14): CHCHD2, DLG3, TRIM27, DUOXA1, ATF6, MID1IP1, REST, SETX, TFAM, BNC1, JAG1, CCND1, ZNF462, MORC3

Column: mmc2.xlsx-HSV1-Unnamed_5
Genes (24): ATP6AP2, KANSL3, SORL1, CENPE, USP33, TIPIN, CDK5RAP1, MIS18BP1, CCNB2, PRR11, PIBF1, CHEK1, RNF138, PLK1, TCEAL4, PREPL, NOSIP, PPIL2, SPINT1, AURKA, MET, KDM5B, LONP2, SACK1D

Column: mmc2.xlsx-HSV1-Unnamed_10
Genes (11): INO80, IFI16, SPRTN, MYC, SLC1A3, RNF8, APP, RNF168, PRKDC, USP1, ZBTB1

Column: mmc2.xlsx-EBV-Significantly_enriched_functions_in_EBV_Figure_4
Genes (17): UBL5, SERPINF2, RSL24D1, WEE1, RPL7L1, RPF1, TIMM17A, DDX27, HSPA1L, C4A, TP53, SMDT1, KANK2, FTSJ3, NSA2, RRP36, THBS1

Column: mmc2.xlsx-EBV-Unnamed_5
Genes (10): TINF2, CDK6, SYNE1, E2F5, CEP78, ATM, CDC25B, CHTF8, ZWINT, EXO1

Column: mmc2.xlsx-EBV-Unnamed_10
Genes (23): ISG20L2, NUSAP1, CDK4, GNL2, SURF6, TFAP4, PPAN, RSL24D1, DDX54, DDX31, RRP15, SMC5, UTP14A, DDX27, MTG2, SVIL, RPF1, CCPG1, NDC80, CCND3, CDKN1B, HSPA2, RARA

Column: mmc2.xlsx-EBV-Unnamed_14
Genes (9): CCNE2, ATM, CDK6, CDC7, ATP2B4, GMNN, AURKA, WEE1, KANK2

Column: mmc2.xlsx-HCMV-Significantly_enriched_functions_in_HCMV_Figure_4
Genes (22): ITGA4, DBNL, PARVA, TPM4, CALD1, CD99, ROCK2, PDLIM7, PLS3, FHL2, TNS1, DPYSL3, TAGLN2, VASP, ITGA2, ADD3, MMP14, TAGLN, ITGA1, PHLDB2, PDGFRB, FHL1

Column: mmc2.xlsx-HCMV-Unnamed_6
Genes (17): KLHL24, APOE, CGN, SDC1, F11R, STX3, A2M, ERO1B, PPL, SPINT2, PTN, SERPINE1, SPINT1, PCDH1, PZP, CRISPLD2, MATN3

Column: mmc2.xlsx-HCMV-Unnamed_10
Genes (26): LTBP1, FHL2, CTSS, SERPINC1, COL7A1, HTRA1, PRKACA, COL16A1, FHL1, SULF1, ITGA1, CTHRC1, FGF2, TNS1, PDGFRB, ITGA2, PTX3, PCOLCE, MMP14, CD99, PRKACB, COL5A1, GREM1, DCN, PDLIM7, ITGA4

Column: mmc2.xlsx-HCMV-Unnamed_14
Genes (31): ARHGAP35, COL2A1, TPM2, ALCAM, PPP1R9B, PTK7, CDC42EP2, CDCA3, CNN2, COL3A1, F3, OCLN, THBS1, COL1A2, PDZD11, CDC42EP3, PHLDB2, TGFB1I1, EMILIN2, LOXL1, CSRP1, TPM4, TMSB10, FRMD6, COL5A2, COL1A1, ZYX, SEMA7A, IQGAP3, TPM1, ADAMTS1

Column: mmc2.xlsx-VACV-Significantly_enriched_functions_in_VACV_Figure_4
Genes (16): IL6ST, L1CAM, EPHB2, SCRIB, EFNB2, FLT1, MXRA8, SDCBP, CDH2, EPHA4, CDK4, FGFR1, TNFRSF1A, CLK3, CDH11, EPHA2

Column: mmc2.xlsx-VACV-Unnamed_5
Genes (36): SDC1, LOX, EPHB2, TNFRSF1A, IGFBP7, COL11A1, COL1A2, LUM, ECM1, DCN, EFEMP1, AXL, FER, COL3A1, CYBA, GPC1, CLK1, PCOLCE, COL5A3, APOE, COL1A1, FLT1, TP53, SERPINE1, COL6A2, APP, EPHA4, FGFR1, THBS1, COL5A2, TIMP2, BGN, SDC4, COL5A1, EPHA2, THBS2

Column: mmc2.xlsx-VACV-Unnamed_10
Genes (31): LAMB2, MMP14, SDC2, CLEC3B, CTSL, AGRN, COL12A1, GJA1, NID1, LAMA4, B2M, PDGFRB, L1CAM, NID2, SDCBP, LOXL3, COL6A1, LOXL2, ITGBL1, CD81, CDH2, EGFR, FBLN1, JAK1, GPC6, CXCL12, LAMA2, FZD2, ACAN, LAYN, MMP2
